Paper: PMC9855939
Gene lists read by software from the paper's tables and supplementary files (Rummagene). Names were converted to human gene symbols, whatever the organism studied; row order is not kept.

Column: biomolecules-13-00113.nxml--Subgroup
Caption: The MMPs analyzed in cardiac surgery patients with CPB are described in **Table 2**  Matrix metalloproteinases and tissue inhibitors of matrix metalloproteinases identified in human myocardium during and after cardiac surgery with cardiopulmonary bypass. (Abbreviations: MMP, matrix metalloproteinase; TIMP, tissue inhibitor of matrix metalloproteinase)Interstitial collagenaseMMP-8MMP-13GelatinasesMMP-9StromelysinsMMP-7GlycoproteinsTIMP-2TIMP-3TIMP-4
Genes (6): MMP9 TIMP4 MMP8 MMP13 MMP7 TIMP3
